Gene lists read by software from the paper's tables and supplementary files (Rummagene). Names were converted to human gene symbols, whatever the organism studied; row order is not kept.

Genes (16): ERN1, ATF6, DDIT3, ATF4, BAX, CALR, EIF2S1, EIF2AK3, BCL2, HSP90B1, HSPA5, IL6, XBP1, HPRT1, BTK, GAPDH
Column: iid30003-0171.nxml--Approved_symbol
Caption: Complementary DNA samples derived from the investigated genes (Table**2**)  List of reference and target genesATF4ATF6BAXBCL2BTKCALRDDIT3EIF2AK3EIF2S1ERN1GAPDHHPRT1HSPA5HSP90B1IL6XBP1

Paper: PMC4578518
